Paper: PMC11976513
Source: Rummagene, which extracts columns of genes from supplementary tables. Genes are given as human symbols even where the study used another organism, and not in the table's order.

Column: OPO-45-865.nxml-TABLE_3-Parameter
Genes (6): FLVCR2 ASL LTA KLHDC2 AR ACD
